Paper: PMC5123678
Source: Rummagene, which extracts columns of genes from supplementary tables. Genes are given as human symbols even where the study used another organism, and not in the table's order.

Column: v1.xml-Table_2-Unnamed_0
Genes (6): UCP3, UCP1, MC4R, NPY, POMC, UCP2
